Paper: PMC11965916
Gene lists read by software from the paper's tables and supplementary files (Rummagene). Names were converted to human gene symbols, whatever the organism studied; row order is not kept.

Column: Table2.xlsx-Sheet1-Unnamed_4
Genes (289): A2M ABCA7 ABCB1 ABCC4 ABI3 ACE ACHE ACTL6B ADAM10 ADAMTS1 ADARB2 AFF4 AGT AIF1 AIFM1 AKAP5 ALDH2 AMFR APH1B APOC1 APOD APOE APP ARC ATF5 ATP13A2 ATP5F1A ATXN2 AVP BACE1 BAG5 BAX BCHE BCL2 BDNF BIN1 BST1 CALM1 CAMK1G CAMKMT CAPN2 CASP3 CASS4 CCDC6 CD2AP CD33 CD40LG CDK5R1 CEACAM6 CFAP410 CHMP2B CHRNA7 CHRNB2 CLN6 CLU CNR1 CNTNAP2 COL19A1 COMT CP CR1 CRH CSF2 CST3 CYP2D6 CYP2E1 CYP46A1 DBR1 DDC DDIT4 DEFA4 DHCR24 DIABLO DISC1 DNM1L DNMT1 DPP6 DPYSL2 DRAXIN DRD1 DRD2 DRD3 EDN1 EIF2S1 ENO1 ENO2 EPHA1 EPO ERBB4 ERCC6L2 ESR1 ESRRA F2 FAAH FBP1 FCER2 FGB FGF14 FGFR2 FMR1 FOSB FUS GAK GAPDHS GBA1 GDNF GFAP GNAI1 GNAI3 GRIA1 GRN GRP GSK3B GSR GSTA4 GSTM1 GSTP1 HBG1 HFE HGF HLA-DRA HLA-DRB5 HMOX1 HRH3 HSPA1A HSPA9 HTR1A HTR2A HTR7 HTT IDE IGF1 IGF1R IGF2 IGF2R IL1A IL1B IL1RN IL2 IL6 INPP5D INS INSR IP6K2 IQCK KCNJ4 KL LAMB2 LEP LEPR LRRK2 MAG MAOA MAOB MAP2 MAP3K5 MAPT MECP2 MET MFN1 MFN2 MICU1 MOBP MPO MS4A4A MTA1 MTHFR NCAPG2 NCK2 NCSTN NDUFS4 NECTIN2 NEK1 NF1 NFE2L2 NGF NOS1 NOS3 NPY NQO1 NR0B2 NRF1 OGG1 OPTN OTC OXTR PARK7 PCDH11X PDE1B PDYN PGRMC1 PHLDA1 PICALM PILRA PINK1 PLA2G4A PLAU PLCG2 PNOC POMC PON1 POR PPARG PPARGC1A PPARGC1B PREP PRKN PRNP PSEN1 PSEN2 PTEN PTGS2 PTK2B PYY RAB32 RAB40AL RCAN1 RELN RPL14 RPL23A RPL6 RPS8 RPTOR SCFD1 SERPINA4 SETD7 SHANK1 SIGMAR1 SLC10A2 SLC17A6 SLC17A7 SLC18A2 SLC1A1 SLC1A2 SLC29A1 SLC2A14 SLC2A4 SLC30A10 SLC30A4 SLC30A6 SLC38A2 SLC4A10 SLC51A SLC51B SLC6A1 SLC6A3 SLC6A4 SLC9A8 SMAD4 SMARCA4 SNCA SOD1 SOD2 SPRED2 SQSTM1 SS18L1 STK11 SYP TAC1 TALDO1 TARDBP TCL1B TF TFAM TH TLR4 TMEM230 TNF TNFRSF21 TOMM40 TP53 TPI1 TPP1 TREM2 TRH TRPM2 TSC1 TSPAN14 TUBA4A UBB UNC13A UPP1 VEGFA VIP VPS35 VSNL1 WDR48 WWOX ZNF41

Column: Table3.xlsx-Sheet1-Unnamed_1
Genes (33): ABCB1 ACHE APP BAX BCL2 BDNF CASP3 CDK5R1 CHRNA7 CLU CNR1 DRD2 DRD3 EDN1 GFAP GRIA1 GSK3B GSR IGF1R IL1A IL1B LRRK2 MAOA MAOB MAP2 MAPT NOS1 PDE1B SOD1 TH TNF TRH TRPM2

Column: Table1.xlsx-Sheet1-Unnamed_1
Genes (229): ABCB1 ABL1 ACHE ADAD1 ADCYAP1 ADORA1 ADORA2A ADORA3 ADRA1A ADRA1B ADRA1D ADRA2A ADRA2B ADRA2C AHR AKT1 ANO1 APP AR ATG12 ATG3 ATG4A ATG4B ATG4C ATG4D ATP1A2 BAX BCL2 BDKRB1 BDKRB2 BDNF BIRC5 BRAF BRD3 BRD4 BTBD10 CACNA1A CACNA1B CACNA1C CACNA1D CACNA1E CACNA1F CACNA1G CACNA1H CACNA1I CACNA1S CACNA2D2 CACNB1 CACNB2 CACNB3 CACNB4 CACNG1 CADPS CALCA CAPN1 CASP3 CASP7 CASP9 CAT CCL11 CCL2 CCL5 CCR2 CCR3 CDK2 CDK5R1 CFTR CGA CGB5 CHEK1 CHRM3 CHRNA7 CLN3 CLU CNR1 CNR2 COL1A1 CREB1 CTSB CTSK CTSL CTSS CTSV CYCS CYP11A1 CYP1A2 CYP2C19 CYP2C9 CYP3A4 CYP3A5 DBH DNAH8 DRD2 DRD3 DUSP19 DYRK1A EDN1 EDNRA EGR1 EIF2AK2 ELANE EPHX2 FASN FLT3 FOS FSHB FTH1 G6PD GCK GFAP GJA1 GNRH1 GRIA1 GRIA2 GRIA3 GRIA4 GRM1 GRM5 GSK3B GSR HAMP HRH1 HSPG2 HTR2C HTR3A IGF1R IL1A IL1B IMPDH2 JAK2 JUN KCNA5 KCNH2 KDR KHDRBS1 KIF11 KNG1 KRT17 LHB LIPE LRRK2 MAOA MAOB MAP2 MAP2K1 MAP3K8 MAPK1 MAPK10 MAPK14 MAPK3 MAPK8 MAPT MDM2 MMP13 MMP3 MTOR MYLK NAMPT NCOA2 NOS1 NOS2 NOTCH3 NPPC NPY5R NR1H4 NR1I2 NR3C1 NR3C2 NTF3 OPRK1 OPRM1 OXT P2RX4 PARP1 PDE10A PDE1A PDE1B PDE1C PDE4A PDE4B PDE4D PDE5A PDE9A PGR PIK3CA PIK3CB PIK3CD PIK3CG PIM1 PLAT PNPLA6 POU1F1 PRKCA PRKCD PRKCQ PRKDC PRL PRLHR PSMB8 PSMB9 PYGL RAF1 ROCK1 ROCK2 RYR1 SLC11A2 SLC12A2 SLC24A3 SLC8A1 SMG1 SOD1 SP1 SP4 SRC STAR STAT3 STC1 TAAR1 TH TIMP1 TNF TNKS2 TRH TRPC6 TRPM2 TRPV1 TSHB UCK2 WNT3A

Column: Table5.xlsx-Sheet1-Supplymentary_Table_S5_Targets_Model_Information_and_Docking_Parameters
Genes (12): APP BAX BCL2 BDNF CASP3 GFAP GSK3B IL1A IL1B MAOA MAOB TNF
